Paper: PMC11874551
Gene lists read by software from the paper's tables and supplementary files (Rummagene). Names were converted to human gene symbols, whatever the organism studied; row order is not kept.

Column: main.nxml-Table_2-Gene
Genes (18): AGER AZIN1 BCL6B DNAJC19 HOXA9 HOXD12 LEF1 LHX1 MACF1 MPPE1 PRR22 RDH11 SCT SKAP2 TBX4 TNK2 ZIC1 ZIC4
